Paper: PMC8837018
Source: Rummagene, which extracts columns of genes from supplementary tables. Genes are given as human symbols even where the study used another organism, and not in the table's order.

Column: ijms-23-01806.nxml--Type_of_MMP
Caption: there are still differences in the substrate specificity [16] represented by degraded matrix proteins (**Table 1**)  The main metalloproteinases: name, substrates, and the main diseases in which they are involvedMMP-1MMP-2MMP-8MMP-9MMP-12MMP-13
Genes (5): MMP12 MMP13 MMP2 MMP8 MMP9
